Gene lists read by software from the paper's tables and supplementary files (Rummagene). Names were converted to human gene symbols, whatever the organism studied; row order is not kept.

Genes (1026): AAGAB AARS2 AASDHPPT ABCA10 ABCA12 ABCA5 ABCA6 ABCB10 ABCF2 ACAA1 ACACA ACADM ACADSB ACAT1 ACOT7 ACOT8 ACOT9 ACP1 ACTB ACTBL2 ACTC1 ADAR ADSL AFG3L2 AGK AGPS AHDC1 AHSA1 AIFM1 ALDH18A1 ALDH1B1 ALDH2 ALDH3A2 ALDH6A1 ALDH7A1 ALPI ALYREF AMIGO2 ANKRD13A ANKRD13B ANTXRL ANXA1 ANXA7 APEX2 APOD APRT ARCN1 ARF3 ARF4 ARF5 ARG1 ARHGEF40 ARL3 ARL8A ARL8B ARPC3 ASF1B ASNS ATAD2B ATAD3A ATF7IP ATG3 ATP23 ATP2A2 ATP2B1 ATP5F1A ATP5F1B ATP5F1C ATP5MF ATP5MK ATP5PO ATP8B4 ATXN10 AURKB AZGP1 BABAM2 BANF1 BCLAF1 BLMH BLOC1S2 BLTP2 BLVRA BPNT1 BRIX1 BSG BYSL C14orf39 C2 CACNA1D CACYBP CAD CALML5 CAMK2A CAND1 CAPN1 CAPZA1 CAPZA2 CAPZB CASP14 CAT CBX3 CBX5 CCDC141 CCDC169 CCDC18 CCDC181 CCDC47 CCNA2 CCNB1 CCNE1 CCNE2 CCPG1 CCT2 CCT3 CCT4 CCT5 CCT6A CCT7 CCT8 CD93 CDC20 CDC27 CDC37 CDC42EP1 CDC45 CDC7 CDK1 CDK2 CDK4 CDK5 CDKN1A CDSN CENPV CEP112 CEPT1 CFL1 CHAF1A CHAF1B CHMP4B CHMP4C CHORDC1 CHST13 CHTF18 CHTOP CKAP2 CKAP5 CKB CLIC1 CLPP CLPX CLTC CMAS CNP COASY COG2 COL19A1 COL4A2 COMMD2 COPG1 COPS2 COPS5 COPZ1 COXFA4 CPLANE1 CPNE1 CPNE3 CPNE9 CPS1 CPSF3 CPT1A CREB1 CRNKL1 CSE1L CSK CSMD3 CSNK1A1L CSTA CTBP1 CTBP2 CTNNA1 CTNND1 CTPS1 CTSD CUX2 CYRIB DARS1 DBF4B DCBLD2 DCD DCP1B DDB1 DDO DDOST DDX17 DDX19A DDX21 DDX39A DDX3X DDX3Y DDX47 DDX5 DDX50 DDX6 DEK DHRS4 DHRS7B DHX15 DHX38 DHX9 DIRAS2 DIS3 DKC1 DLAT DLD DLK1 DLST DMAP1 DMD DNAH12 DNAH7 DNAH9 DNAJA1 DNAJA2 DNAJB6 DNAJC7 DNMT1 DOCK8 DPM1 DPYSL2 DPYSL5 DRG1 DSC1 DSC3 DSCC1 DSG1 DSG3 DSP DSTN DTL DYNLRB2 EARS2 ECHDC1 ECI2 EEF1A1 EEF1B2 EEF1D EEF1G EEF2 EFCAB5 EFTUD2 EHD4 EIF2S1 EIF2S3 EIF3F EIF4A1 EIF4A3 EIF4E EIF5A2 EIF5B EIF6 ELAVL1 EMD EMG1 ENO1 ERGIC3 ERH ERLIN2 ERP44 ESYT2 ETF1 ETFA ETFB EWSR1 FAAP20 FABP5 FABP6 FAF2 FAHD1 FAM194C FAM209A FARSA FARSB FAS FASN FASTKD4 FAU FBL FBLN7 FBXO30 FDPS FDXR FEN1 FKBP15 FKBP5 FKBP8 FLNA FMN1 FN3KRP FNDC3B FUS FXR1 G3BP1 G6PD GABPB2 GALK1 GANAB GAPDH GAR1 GARNL3 GART GAS2 GCAT GET3 GFM1 GINS1 GINS3 GINS4 GLA GLB1 GLO1 GMDS GMPPA GMPPB GMPS GNAI1 GNAI2 GNAI3 GNAS GNB2 GNB3 GNE GPC1 GPR152 GPS1 GPX8 GRHPR GRK3 GRK4 GSDMA GSPT1 GSTK1 GSTP1 GTF2IRD1 GTPBP1 GTPBP4 H1-0 H1-2 H1-3 H1-4 H1-5 H2AC6 H2AX H2AZ1 H2BC11 H2BC12 H2BC17 H2BC21 H2BC26 H3-5 HADHA HADHB HAT1 HBD HDAC1 HDAC2 HDDC2 HDHD5 HIGD1A HIVEP1 HMCES HMGN2 HNRNPA0 HNRNPA1 HNRNPA2B1 HNRNPA3 HNRNPAB HNRNPC HNRNPD HNRNPF HNRNPH1 HNRNPH3 HNRNPK HNRNPL HNRNPM HNRNPR HNRNPU HNRNPUL2 HOXD13 HP1BP3 HSD17B10 HSD17B11 HSD17B12 HSD17B4 HSDL2 HSP90AA1 HSP90AB1 HSP90B1 HSPA5 HSPA8 HSPA9 HSPB1 HSPD1 HSPH1 IDH2 IDH3B IGF2BP1 IGF2BP2 IGF2BP3 IGLL5 IL25 IL2RB ILF2 ILF3 ILK ILKAP IMMT IMP3 IMPA1 IMPDH2 INCENP IPO4 IPO5 IRS4 ITPA IZUMO1 JAKMIP2 JUP KAT5 KAT7 KCNK16 KHDRBS1 KHDRBS2 KHSRP KIF18A KIF5B KIFAP3 KMT2A KMT2D KMT5A KPLCE KPNA2 KPNA4 KPNB1 KPRP KRTAP1-1 KRTAP9-3 KTN1 LAGE3 LANCL1 LAP3 LAYN LBR LCA5L LCN1 LDHA LDHB LDLR LGI2 LIAS LIG1 LMNA LMNB1 LMNB2 LONP1 LPCAT1 LRP1B LRP2BP LRPPRC LRRC40 LRRC47 LRRC57 LRRC58 LRRC59 LRRD1 LSM12 LTBP3 LY6G5C LYZ MACROH2A1 MAP1B MAP2K2 MAPK1 MAPK15 MAPK3 MAPK7 MAST1 MAT2A MATR3 MBD3L4 MCM2 MCM3 MCM4 MCM5 MCM6 MCM7 MDC1 MDH2 MDM4 MEAK7 MEPE MESP1 MLKL MMP25 MORC2 MPDU1 MRGBP MRPL39 MSH2 MSH3 MSH6 MSTO1 MT-CO2 MT4 MTCH2 MTHFD1 MTHFD1L MTHFD2 MTHFR MYCN MYH10 MYH9 MYL12A MYL6 MYO10 MYO1C MYO1H MYO6 NAA10 NAA38 NAA40 NAMPT NAP1L1 NAV3 NCLN NDUFA10 NDUFA11 NDUFA5 NDUFS3 NDUFS8 NETO1 NFS1 NID2 NIPSNAP1 NIPSNAP2 NKIRAS1 NKIRAS2 NLRP4 NLRP8 NME1 NOLC1 NOM1 NONO NOP2 NOP56 NOP58 NOX1 NPEPPS NPHS1 NPM1 NPM3 NR2F2 NSDHL NSF NTMT1 NTPCR NUCLEOLIN NUMA1 NUP210 NUP214 NUP93 NVL NXPH2 OAT ODF2 OGT OLA1 OR5AC2 OR5K1 OSBPL7 OXSR1 PAAF1 PABPC1 PABPC3 PAFAH1B3 PAICS PANK4 PAPPA2 PARG PARP1 PAXX PBDC1 PBX1 PC PCBP1 PCBP2 PCCA PCCB PCLAF PCM1 PCMT1 PCNA PDCD2L PDE3B PDHA1 PDHB PDIA5 PDIA6 PDK1 PDK3 PELO PES1 PGAM5 PGM3 PGP PGRMC1 PHB1 PHB2 PHGDH PIGG PIP PJA1 PKM PKP1 PLAUR PLCG1 PLCXD2 PLD2 PLEC PLOD1 PLOD2 PLS3 POF1B POLD1 POLD2 POLD3 POLDIP2 POLE POLE2 POLR2D POLR3D PON2 POTEE POU6F2 PPA1 PPARD PPM1F PPP1R13L PPP1R14A PPP1R21 PPP2CB PPP2R1A PPP4C PRDX1 PRDX2 PRDX6 PREPL PRIM1 PRIM2 PRKACG PRKDC PRPF4 PRPF6 PRPS1 PRPS1L1 PRPS2 PRPSAP1 PRPSAP2 PRSS3 PSIP1 PSMA4 PSMA5 PSMC1 PSMC2 PSMC3 PSMC4 PSMC5 PSMC6 PSMD1 PSMD10 PSMD11 PSMD2 PSMD3 PSMD4 PSMG1 PSTPIP1 PTBP1 PUF60 PYCR2 QKI RAB13 RAB14 RAB18 RAB1B RAB21 RAB31 RAB5A RAB5B RAB5C RAB9A RAC3 RACK1 RAD51C RAET1E RALYL RAN RANBP1 RANBP2 RANGAP1 RAPGEFL1 RBBP4 RBBP7 RBM25 RBM28 RBM39 RBMX RBMXL1 RC3H1 REV1 RFC1 RFC2 RFC3 RFC4 RFC5 RIMS1 RNASEH2A RNASEH2B RNASEH2C RNF123 RNH1 RPA1 RPA2 RPA3 RPGRIP1 RPL10A RPL11 RPL12 RPL13 RPL18 RPL22 RPL23 RPL23A RPL26 RPL27 RPL27A RPL31 RPL35 RPL38 RPL7 RPL7A RPLP0 RPLP1 RPN1 RPS10 RPS11 RPS12 RPS13 RPS14 RPS15A RPS16 RPS18 RPS19 RPS2 RPS20 RPS23 RPS25 RPS27 RPS28 RPS29 RPS3 RPS3A RPS4X RPS5 RPS7 RPS8 RPS9 RPSA RRBP1 RRS1 RSBN1 RSL1D1 RTCA RTCB RUVBL1 RUVBL2 S100A7 S100A8 S100B SACS SAE1 SAFB SAMHD1 SAP18 SARS2 SBSN SCAMP3 SCO1 SDHA SDHB SELE SEMG1 SEPHS1 SERBP1 SERPINB12 SERPINB3 SERPINB6 SERPINH1 SF3A1 SF3A3 SF3B2 SF3B3 SFPQ SFXN1 SFXN4 SH2D3A SHCBP1 SHMT1 SHMT2 SHROOM1 SIRT1 SIVA1 SKIC3 SKOR1 SKP1 SLC15A4 SLC16A1 SLC1A5 SLC25A1 SLC25A10 SLC25A11 SLC25A12 SLC25A13 SLC25A18 SLC25A19 SLC25A3 SLC25A4 SLC25A5 SLC25A6 SLC2A1 SLC30A1 SLC3A2 SLC51A SLC6A1 SLU7 SMAD3 SMARCA5 SMARCE1 SMC1A SMYD3 SNRPB SNRPB2 SNRPD3 SNRPE SNU13 SNX27 SNX8 SPAG9 SPAM1 SPINT1 SPTLC1 SRBD1 SRM SRP9 SRPRB SRSF1 SRSF10 SRSF3 SRSF5 SRSF7 SRSF9 SSR1 SSR4 STAB2 STAT1 STOML2 STRAP STUB1 SUCLA2 SULF1 SUN1 SUPT16H SYNCRIP SYNE1 SYT6 SYTL3 TAF15 TAFA4 TARDBP TARS2 TBC1D10C TBC1D15 TBC1D23 TBCB TBCD TBP TCOF1 TCP1 TDRD12 TDRD3 TDRD6 TFAP2D TFB2M TFCP2 TFRC TGM1 TGM3 THBD THOC1 THOC3 THSD7B TIAL1 TIMM23 TIMM50 TLR6 TLR9 TMED1 TMEM33 TMEM97 TMLHE TMPO TMTC3 TNIP2 TOMM22 TOMM40 TOP2A TOP2B TOR1AIP1 TOR3A TPI1 TPP1 TRADD TRAK1 TRANK1 TRAP1 TREX1 TRIM28 TRIM49D1 TRIM50 TRIM69 TRIM72 TRIP11 TRIP13 TRIP6 TRMT112 TRMT1L TRPM3 TRUB1 TST TTC4 TTN TUBA1B TUBA1C TUBB TUBB2A TUBB2B TUBB3 TUBB4A TUBB4B TUBB6 TUBG1 TUFM TVP23A TXN UBA1 UBE2N UBE2S UBE3A UBTF UBXN1 UBXN6 UCHL3 UGDH UGGT2 ULK3 UMPS UNC45A UQCRC2 USH2A USP14 USP7 UTP18 VAPB VAT1 VAV3 VDAC1 VDAC2 VDAC3 VIM VPS26A VPS35 VPS35L VPS41 VPS4A VTA1 WARS1 WDHD1 WDR36 WDR37 WDR43 WDR75 WNT10A WNT4 XPO1 XRCC5 XRCC6 YARS1 YWHAB YWHAE YWHAH YWHAQ YWHAZ ZAR1 ZBTB18 ZBTB33 ZC3HC1 ZCWPW2 ZFP57 ZNF200 ZNF221 ZNF528 ZNF529 ZNF544 ZNF568 ZNF598 ZNF616 ZNF621 ZNF730
Column: NIHMS1517596-supplement-5.xlsx-PCNA_Nuclear-GENE
Caption: (HCIPs) was generated as described previously (Chen et al., 2016; Li et al., 2017) (**Table S4**)

Genes (192): AAMP AAR2 AASDHPPT ABCB10 ACADM ACAT1 ACOT7 ACOT9 ACP1 ACSL4 ACTR1A ADSL AHSA1 ALDH18A1 AP3S1 ARF3 ARF4 ARF5 ARL8A ARL8B ATP5F1A ATP5PO BLVRA CAND1 CCDC47 CCNA2 CCNB1 CCND3 CCNE1 CCNE2 CCT2 CCT3 CCT4 CCT5 CCT6A CDC20 CDK1 CDK2 CDK3 CDK4 CDK5 CDKN1A CFL1 CHTF18 CHTF8 CNP CTPS1 DARS1 DDX19A DDX19B DDX39B DHRS7B DIS3 DLD DNM2 DNMT1 DPYSL2 DPYSL5 DSCC1 DSTN DTL EARS2 EEF1A1 EEF1A2 EEF2 EIF4A1 EIF4A3 ENO1 ENO3 ERLIN2 ERP44 ETFA ETFB FAF2 FAHD1 FARSA FBXW11 FEN1 FKBP5 G6PD GALK1 GLO1 GMDS GMPS GNAI2 GNB1 GNB2 HDDC2 HDHD5 HMCES HSDL2 HSP90AA1 HSP90AB1 IDH2 IDH3B IMPDH2 ITPA KHSRP LDHA LDHB LIG1 LYPLA2 MAPK3 MAT2A MCM4 MCM7 MTCH2 MTHFD1 NCLN NDUFA10 NME1 NME2 NPEPPS NUDT10 NUDT11 OAT PARG PCBP1 PCBP2 PCBP3 PCLAF PCNA PDHA1 PDHB PELO PGP PGRMC1 PHB1 PHGDH PKM PLCXD2 PLD2 POLD1 POLD2 POLD3 POLE2 POTEJ PPA1 PPA2 PPM1F PRPS1 PRPS2 PSMD4 RAB13 RAB1B RAB21 RAB5C RAN RANBP1 RBM14 RFC2 RFC3 RFC4 RFC5 RHOG RNASEH2A RNASEH2B RNASEH2C RPL12 RTCB SAE1 SBDS SCAMP3 SEC61B SERPINH1 SIVA1 SLC1A5 SLC25A11 SLC25A4 SLC25A5 SLC25A6 SNRPB SNX27 SRM STOML2 SUCLA2 TIMM23 TIMM50 TLK2 TOMM40 TRAP1 UBC UBXN1 UQCRC2 VAT1 VPS35 VPS4A VPS4B WARS1 YWHAE YWHAH YWHAZ
Column: NIHMS1517596-supplement-5.xlsx-PCNA_Cyto_HCIP-PREY
Caption: (HCIPs) was generated as described previously (Chen et al., 2016; Li et al., 2017) (**Table S4**)

Genes (236): AASDHPPT ACADM ACAT1 ACOT7 ACP1 ACTBL2 ADSL AHSA1 ALDH18A1 ARF3 ARF4 ARF5 ARL8B ATP5F1A ATP5MF ATP5PO ATXN10 BLTP2 BLVRA BSG CACYBP CALML5 CAND1 CASP14 CCNA2 CCNB1 CCT8 CDK1 CDK2 CDK4 CDK5 CDKN1A CDSN CEPT1 CFL1 CHAF1A CHAF1B CHTF18 CLPX CLTC CNP COXFA4 CPNE3 CSTA CTBP1 CTBP2 DCD DDX19A DDX3Y DEK DHRS7B DLAT DLD DLST DMAP1 DNMT1 DPYSL2 DPYSL5 DSC1 DSCC1 DSTN DTL EEF1G EIF2S3 EIF4A1 EIF4A3 ELAVL1 ENO1 ERH ERLIN2 ETFA ETFB FBL FEN1 FUS G6PD GALK1 GCAT GMDS GMPPB GMPS GNAI1 GNAI2 GNAI3 GNAS GNB2 H1-2 H1-3 H1-4 H1-5 H2AC12 H2AC6 H2AX H2AZ1 H2BC11 H2BC12 H2BC21 H2BC26 H3-5 H3C1 H4C1 HDDC2 HMCES HNRNPA1 HNRNPA2B1 HNRNPA3 HNRNPAB HNRNPCL2 HNRNPD HP1BP3 HSD17B10 HSDL2 HSP90AA1 HSP90AB1 IDH2 IGF2BP2 IGF2BP3 IMPDH2 KHSRP KMT5A KRTAP9-3 LDHA LDHB LIG1 LTBP3 MAT2A MCM2 MCM4 MCM6 MTHFD1L MYH10 MYH9 MYL6 MYO10 NIPSNAP1 NIPSNAP2 NOP58 NPEPPS NSF PAICS PAPPA2 PARG PARP1 PBX1 PCBP1 PCBP2 PCLAF PCMT1 PCNA PDHA1 PDHB PDIA6 PHB1 PHGDH PKM PLD2 POLD1 POLD2 POLD3 POLE2 PPP2CB PRDX6 PRPS1 PRPS1L1 PRPS2 PRPSAP1 PSIP1 PSMD4 PTBP1 RAB13 RAB1B RAB5C RACK1 RALYL RAN RBBP4 RBBP7 RBMX RFC3 RFC4 RFC5 RNASEH2A RNASEH2B RNASEH2C RPA1 RPA2 RPL12 RPS12 RPS20 RPSA SBSN SCAMP3 SELE SERPINH1 SF3A1 SFPQ SH2D3A SIVA1 SLC1A5 SLC25A6 SLC30A1 SNRPD3 SRM STOML2 SUCLA2 SUPT16H TFRC THOC1 TIAL1 TIMM50 TMPO TOMM40 TOP2A TOP2B TRAP1 TRIM72 TRIP13 UBA1 UBC UBTF UBXN1 UQCRC2 VAT1 VDAC1 VDAC3 VPS26A VPS4A WDR36 WDR43 YWHAB YWHAE YWHAH YWHAQ YWHAZ ZBTB18 ZNF544
Column: NIHMS1517596-supplement-5.xlsx-PCNA_Nuc_HCIP-PREY
Caption: (HCIPs) was generated as described previously (Chen et al., 2016; Li et al., 2017) (**Table S4**)

Paper: PMC6364303 (part 6 of 6)
